Paper: PMC10632493
Source: Rummagene, which extracts columns of genes from supplementary tables. Genes are given as human symbols even where the study used another organism, and not in the table's order.

Column: 41467_2023_42939_MOESM4_ESM.xlsx-Proteins-Gene
Caption: levels of a number of vital proteins. Since these TBPs are subject to PAR-dependent RNF**1**  Supplemental Data 1
Genes (2219): AAAS, AAGAB, AAMP, AAR2, AARS1, AARS2, AARSD1, AASDHPPT, AATF, ABCD3, ABCE1, ABCF1, ABCF2, ABHD10, ABL2, ABRAXAS2, ACAA1, ACACA, ACAD11, ACAD9, ACAP2, ACBD3, ACLY, ACOT8, ACOT9, ACOX1, ACSL3, ACTA1, ACTB, ACTL6A, ACTN1, ACTR1A, ACTR1B, ACTR2, ACTR5, ADAR, ADD1, ADNP, ADRM1, ADSL, AFDN, AFF4, AFG2A, AFG2B, AFG3L2, AGAP1, AGAP3, AGK, AGPS, AGTPBP1, AHCY, AHCYL1, AHCYL2, AHSA1, AIFM1, AIMP1, AIMP2, AIP, AKAP1, AKAP11, AKAP8, AKAP8L, ALB, ALDH18A1, ALDH1A2, ALDH1B1, ALDH1L2, ALDH2, ALDH3A2, ALDH7A1, ALDH9A1, ALDOA, ALG1, ALG13, ALS2, ALYREF, AMBRA1, AMER1, AMFR, AMOT, AMOTL1, AMOTL2, AMPD2, ANAPC1, ANAPC2, ANAPC4, ANAPC5, ANAPC7, ANGEL1, ANKFY1, ANKHD1, ANKLE2, ANKRD17, ANKRD27, ANKRD28, ANKRD52, ANLN, ANP32B, ANXA2, AP1B1, AP2A1, AP2A2, AP2B1, AP2M1, AP3B1, AP3D1, AP3M1, AP4B1, AP4E1, AP4M1, APBA2, APBB1, APC, APEH, APIP, APPL1, AQR, ARAF, ARCN1, ARFGAP1, ARFGEF1, ARFGEF2, ARFIP2, ARHGAP21, ARHGEF2, ARHGEF40, ARIH1, ARL6IP4, ARMC8, ARMCX3, ARMCX5, ARNT, ASB3, ASCC1, ASCC2, ASCC3, ASF1B, ASH2L, ASNS, ASNSD1, ASPH, ASPM, ASPSCR1, ATAD3A, ATAD3B, ATF7IP, ATG2B, ATG3, ATG7, ATG9A, ATM, ATP1A1, ATP1B3, ATP2A2, ATP2B1, ATP2B4, ATP5F1A, ATP5F1B, ATP5F1C, ATP6V1A, ATP6V1H, ATR, ATRIP, ATXN10, ATXN2, ATXN2L, AUP1, AURKA, AURKB, AXIN1, BABAM1, BABAM2, BAG1, BAG2, BAG3, BAG4, BAG5, BAG6, BAIAP2, BAIAP2L1, BCAS3, BCCIP, BCKDHA, BCL10, BCLAF1, BCOR, BCORL1, BCR, BIRC6, BLM, BLZF1, BMS1, BOP1, BRAP, BRAT1, BRCA2, BRCC3, BRIP1, BRIX1, BSG, BTF3, BUB1, BUB1B, BUB3, BYSL, C1QBP, C1orf35, C1orf52, C8orf33, C9orf40, CACTIN, CACYBP, CAD, CALCOCO2, CALD1, CALM3, CAMK2D, CAMK2G, CAMSAP1, CAMSAP2, CAMSAP3, CAND1, CAND2, CANX, CAP1, CAPN15, CAPN2, CAPN7, CAPRIN1, CAPZA1, CAPZA2, CAPZB, CARM1, CARS1, CASC3, CASK, CASKIN2, CBL, CBR1, CBX3, CC2D1A, CCAR1, CCAR2, CCDC22, CCDC47, CCDC6, CCDC8, CCDC85B, CCDC85C, CCDC86, CCNB1, CCNC, CCNT1, CCT2, CCT3, CCT4, CCT5, CCT6A, CCT7, CCT8, CCZ1B, CD2BP2, CDC123, CDC16, CDC20, CDC23, CDC27, CDC37, CDC42BPA, CDC42BPB, CDC42EP1, CDC45, CDC5L, CDC7, CDC73, CDK1, CDK12, CDK16, CDK2, CDK4, CDK5, CDK5RAP1, CDK5RAP3, CDK6, CDK8, CDK9, CDKAL1, CDKN2A, CDKN2AIP, CDT1, CEBPZ, CENPB, CEP170, CEP170B, CEP43, CEP55, CEP78, CEP85, CEP97, CETN3, CHAF1B, CHD1, CHD1L, CHD3, CHD4, CHD6, CHD8, CHEK1, CHEK2, CHERP, CHFR, CHLSN, CHMP5, CHN1, CHORDC1, CHTF18, CHUK, CIAPIN1, CIP2A, CIT, CKAP4, CKAP5, CKB, CKMT1A, CLASP1, CLASP2, CLNS1A, CLPB, CLSPN, CLTC, CLUH, CMAS, CMTR1, CNN3, CNNM3, CNOT1, CNOT10, CNOT11, CNOT12, CNOT2, CNOT3, CNOT6, CNOT6L, CNOT7, CNOT8, CNOT9, CNP, COA7, COASY, COG4, COIL, COLGALT1, COPA, COPB1, COPB2, COPE, COPG1, COPG2, COPS2, COPS3, COPS4, COPS5, COPS6, COPS7A, COPS7B, COPS8, COQ8A, CORO1C, CPAP, CPNE1, CPNE3, CPNE9, CPOX, CPS1, CPSF2, CPSF3, CPSF6, CPSF7, CPVL, CREBBP, CRKL, CRNKL1, CRYBG3, CS, CSDE1, CSE1L, CSK, CSN1S1, CSNK1E, CSNK2A1, CSNK2A2, CSTF1, CSTF2, CSTF2T, CTBP2, CTDP1, CTNNA1, CTNND1, CTPS1, CTPS2, CTR9, CTTN, CTU2, CUL1, CUL2, CUL3, CUL4B, CUL5, CUL7, CUL9, CWC15, CWF19L1, CYFIP1, CYLD, CYTH2, DAP3, DARS1, DAXX, DBN1, DBNL, DBR1, DCAF1, DCAF12, DCAF16, DCAF5, DCAF7, DCAF8, DCD, DCP1A, DCPS, DCTN1, DCTN2, DCTN4, DCTPP1, DDB1, DDHD1, DDX1, DDX10, DDX17, DDX18, DDX19B, DDX20, DDX21, DDX24, DDX27, DDX28, DDX31, DDX39A, DDX3X, DDX41, DDX47, DDX49, DDX5, DDX50, DDX51, DDX52, DDX54, DDX55, DDX56, DDX6, DECR2, DENND6A, DGKE, DHCR7, DHPS, DHX15, DHX30, DHX33, DHX34, DHX36, DHX37, DHX40, DHX57, DHX8, DHX9, DICER1, DIDO1, DIMT1, DIP2B, DIS3, DKC1, DLD, DLG1, DLST, DMAP1, DMXL1, DMXL2, DNA2, DNAAF2, DNAAF5, DNAH9, DNAJA1, DNAJA2, DNAJA3, DNAJB1, DNAJB11, DNAJB12, DNAJB6, DNAJC10, DNAJC13, DNAJC2, DNAJC21, DNAJC7, DNAJC9, DNM1L, DNM2, DNMBP, DNMT1, DNPEP, DOCK6, DOCK7, DPM1, DPYSL2, DRG1, DROSHA, DSC1, DSG1, DSG2, DSP, DTL, DTNA, DUS3L, DVL2, DVL3, DYNC1H1, DYNC1I2, DYNC1LI1, DYRK1A, EBNA1BP2, ECD, ECI2, ECPAS, ECSIT, EDC3, EDC4, EEF1A1, EEF1B2, EEF1D, EEF1G, EEF2, EEF2K, EFTUD2, EGLN1, EHD1, EHD4, EHMT1, EHMT2, EIF2AK2, EIF2B2, EIF2B3, EIF2B4, EIF2D, EIF2S1, EIF2S2, EIF2S3, EIF3A, EIF3B, EIF3C, EIF3D, EIF3E, EIF3F, EIF3G, EIF3H, EIF3I, EIF3L, EIF4A1, EIF4A3, EIF4B, EIF4G1, EIF4G2, EIF4G3, EIF5, EIF5A, EIF5B, ELAC2, ELAVL1, ELOA, ELP1, ELP2, ELP3, EMD, EML4, ENAH, ENO1, EP300, EPB41L5, EPRS1, EPS15, ERAL1, ERBIN, ERCC1, ERCC2, ERCC4, ERCC6, ERCC6L, ERF, ERLIN1, ERLIN2, ERP44, ESF1, ESPL1, ESS2, ESYT1, ESYT2, ETAA1, EVI5, EXD2, EXOC1, EXOC2, EXOC3, EXOC4, EXOC7, EXOSC10, EXOSC2, EXOSC9, EYA3, FAF1, FAF2, FAM117A, FAM117B, FAM120A, FAM120B, FAM193A, FAM193B, FAM91A1, FANCD2, FANCI, FAR1, FARS2, FARSA, FARSB, FASN, FASTKD2, FASTKD5, FBL, FBRS, FBXL19, FBXO21, FBXO22, FBXO3, FBXO38, FBXO5, FBXO7, FECH, FEM1B, FERRY3, FHOD1, FIGNL1, FIP1L1, FKBP8, FLAD1, FLCN, FLG2, FLII, FLNA, FLNB, FMR1, FN3KRP, FNBP1, FNBP1L, FNTA, FOXK1, FOXK2, FOXRED1, FRYL, FTO, FTSJ3, FUBP3, FUS, FXR1, FXR2, FYCO1, G3BP1, G3BP2, G6PD, GALK1, GANAB, GAPDH, GAPVD1, GART, GATAD2A, GATAD2B, GCAT, GCC1, GCC2, GCDH, GCFC2, GCN1, GDAP2, GDI2, GEMIN2, GEMIN4, GEMIN5, GET3, GFM1, GFM2, GFPT1, GGA3, GID8, GIGYF2, GLCCI1, GLDC, GLRX3, GLUD1, GLUL, GLYR1, GMDS, GMPPA, GMPS, GNA12, GNAI3, GNAS, GNL1, GNL2, GNL3, GNL3L, GNPAT, GOLGA2, GOLGA3, GOPC, GORASP2, GPAM, GPATCH4, GPBP1, GPBP1L1, GPCPD1, GPD2, GPHN, GPKOW, GPRASP2, GPS1, GPSM1, GPX1, GRB2, GRPEL1, GRSF1, GRWD1, GSE1, GSK3A, GSK3B, GSPT1, GSR, GTF2B, GTF2I, GTF3C1, GTF3C2, GTF3C3, GTF3C4, GTF3C5, GTPBP1, GTPBP4, GTPBP6, GTSE1, GYS1, GZF1, H1-10, H1-3, H2AC20, H4C1, HACD3, HACL1, HACL2, HADHA, HADHB, HAT1, HAUS1, HAUS3, HAUS4, HAUS5, HAUS6, HAUS7, HAUS8, HAX1, HBS1L, HCFC1, HDAC1, HDAC2, HDAC3, HDAC6, HDDC2, HDGF, HDGFL2, HDLBP, HDX, HEATR1, HEATR3, HECTD1, HECTD3, HELLS, HELZ, HERC1, HERC2, HERC5, HEXIM1, HGH1, HJURP, HK2, HLA-B, HLTF, HMCES, HMGCS1, HMMR, HNRNPA0, HNRNPA1, HNRNPA2B1, HNRNPA3, HNRNPAB, HNRNPC, HNRNPD, HNRNPDL, HNRNPF, HNRNPH1, HNRNPH2, HNRNPK, HNRNPL, HNRNPLL, HNRNPM, HNRNPR, HNRNPU, HNRNPUL1, HOOK1, HPF1, HPRT1, HPS3, HPS5, HPS6, HRNR, HS2ST1, HSD17B10, HSD17B4, HSDL2, HSP90AA1, HSP90AB1, HSP90B1, HSPA14, HSPA1B, HSPA1L, HSPA2, HSPA4, HSPA4L, HSPA5, HSPA6, HSPA8, HSPA9, HSPBP1, HSPD1, HSPH1, HTATSF1, HUWE1, IARS1, IBA57, IDE, IDH3B, IFT122, IFT172, IFT56, IFT74, IFT81, IGBP1, IGF2BP1, IGF2BP2, IGF2BP3, IK, IKBKB, IKBKG, ILF2, ILF3, ILK, ILKAP, IMMT, IMPDH1, IMPDH2, INPP5K, INTS4, INTS7, IP6K1, IPO4, IPO5, IPO7, IPO8, IPO9, IQGAP1, IQGAP3, IQSEC1, IRAK1, IRF2BP2, IRS4, ITCH, ITPK1, IVNS1ABP, IWS1, JAK1, JMJD4, JMJD6, JMY, JPT2, KANK2, KARS1, KAT2A, KATNB1, KBTBD6, KBTBD7, KCTD12, KCTD15, KCTD17, KCTD2, KCTD20, KCTD3, KCTD5, KCTD9, KDM1A, KDM3A, KDM3B, KDM4A, KEAP1, KHDRBS1, KHNYN, KHSRP, KIDINS220, KIF11, KIF14, KIF15, KIF1A, KIF1B, KIF1C, KIF21A, KIF23, KIF2A, KIF2C, KIF3A, KIF4A, KIF5B, KIF7, KIFBP, KIFC1, KIN, KLC1, KLC4, KLHL11, KLHL12, KLHL18, KLHL26, KLHL9, KPNA1, KPNA2, KPNA3, KPNA4, KPNA6, KPNB1, KRI1, KRR1, KRT1, KRT10, KRT14, KRT16, KRT17, KRT18, KRT2, KRT38, KRT5, KRT6A, KRT7, KRT71, KRT77, KRT8, KRT9, L3MBTL2, LAMC1, LANCL2, LARP1, LARP4, LARP4B, LARP7, LARS1, LAS1L, LBR, LCMT2, LDHB, LEMD3, LENG9, LEO1, LETM1, LIG1, LIG3, LIMD1, LLGL1, LONP2, LRBA, LRCH1, LRCH2, LRCH3, LRCH4, LRPPRC, LRRC1, LRRC14, LRRC40, LRRC47, LRRC59, LRRFIP1, LRWD1, LSG1, LSM14A, LSM14B, LTN1, LTV1, LUC7L, LUC7L2, LYAR, LZTS2, MAEA, MAGEB2, MAGED1, MAGED2, MAGED4, MAGI1, MAML1, MAP1A, MAP1B, MAP1S, MAP2K3, MAP2K7, MAP3K4, MAP3K5, MAP3K6, MAP3K7, MAP4, MAP4K4, MAP7D1, MAP7D3, MAPK1, MAPK14, MAPK3, MAPK6, MAPRE2, MARCHF7, MARCKS, MARCKSL1, MARK2, MARK3, MAST2, MASTL, MAT2A, MAT2B, MATR3, MBD3, MCCC2, MCM10, MCM2, MCM3, MCM3AP, MCM4, MCM5, MCM6, MCM7, MCM8, MCMBP, MDN1, MED1, MED15, MED17, MED23, MED24, MEPCE, METTL1, METTL13, METTL3, MEX3A, MEX3B, MGME1, MIER1, MINDY3, MIOS, MIS18A, MKLN1, MKRN2, MLF2, MMS19, MOB2, MOCS3, MOGS, MORF4L2, MOV10, MPP1, MRE11, MRPL1, MRPL12, MRPL15, MRPL37, MRPL38, MRPL39, MRPL4, MRPL46, MRPS17, MRPS18B, MRPS2, MRPS22, MRPS23, MRPS27, MRPS30, MRPS31, MRPS34, MRPS35, MRPS5, MRPS7, MRPS9, MSH2, MSH3, MSH6, MSN, MSTO1, MTA1, MTA2, MTA3, MTBP, MTCL1, MTDH, MTERF3, MTHFD1, MTHFD1L, MTHFD2, MTMR1, MTMR3, MTMR6, MTO1, MTPAP, MTR, MTREX, MYBBP1A, MYCBP2, MYH10, MYH9, MYO10, MYO19, MYO6, MYO9B, N4BP1, NAA10, NAA15, NACA, NACC1, NADK2, NAE1, NAMPT, NAP1L1, NAP1L4, NARS1, NASP, NAT10, NAV1, NBN, NCAPD2, NCAPD3, NCAPG, NCAPG2, NCAPH, NCAPH2, NCBP1, NCDN, NCKAP1, NCKIPSD, NCOA1, NCOA2, NCOR1, NDC1, NDE1, NDUFA10, NDUFS1, NDUFS3, NEDD4, NEDD4L, NEDD8, NEK3, NEK9, NELFA, NELFB, NELFCD, NELFE, NEMF, NEURL4, NF1, NFATC2IP, NFATC3, NFS1, NFX1, NFXL1, NHLRC2, NHSL3, NIFK, NISCH, NKRF, NMD3, NME2, NME7, NOA1, NOB1, NOC2L, NOC4L, NOL11, NOL6, NOL9, NOM1, NOMO1, NONO, NOP14, NOP2, NOP53, NOP56, NOP58, NOP9, NOSIP, NOTCH2, NPEPPS, NPLOC4, NPM1, NRDC, NSMCE3, NSUN2, NSUN5, NT5DC2, NTPCR, NUB1, NUCB2, NUCLEOLIN, NUDC, NUFIP1, NUFIP2, NUMA1, NUP107, NUP133, NUP153, NUP155, NUP160, NUP188, NUP205, NUP214, NUP37, NUP42, NUP43, NUP50, NUP54, NUP85, NUP88, NUP93, NUP98, NVL, NXF1, OAT, OBI1, OBSL1, OCRL, ODR4, OGA, OGDH, OGT, OLA1, OPA1, ORC2, ORC3, OSBPL11, OSBPL8, OSGEP, OTUB1, OTUD4, OTUD5, P3H1, P4HB, PA2G4, PABPC1, PABPC4, PAF1, PAGR1, PAICS, PALLD, PAPOLA, PARD3, PARG, PARN, PARP1, PARS2, PASK, PATZ1, PAWR, PAXIP1, PBDC1, PBK, PBRM1, PC, PCBP1, PCBP2, PCM1, PCMT1, PCNA, PCYT1A, PDCD10, PDCD11, PDCD2, PDCD2L, PDCD4, PDCD6IP, PDHA1, PDHB, PDIA3, PDIA6, PDK1, PDK3, PDLIM5, PDLIM7, PDS5A, PEAK1, PELO, PELP1, PES1, PEX14, PEX5, PFAS, PFKFB1, PFKFB2, PFKFB3, PFKM, PFKP, PGAM5, PGK1, PGRMC1, PHAX, PHB2, PHF10, PHF6, PHF8, PHGDH, PHKA1, PHKA2, PHKB, PHKG2, PI4KB, PIK3C3, PIK3R1, PIK3R2, PIK3R3, PIK3R4, PJA1, PJA2, PKM, PKN1, PKN2, PKP4, PLCG1, PLCH1, PLEC, PLEKHA5, PLK1, PLOD2, PLRG1, PLS3, PML, PNPLA6, PNPO, POGZ, POLA1, POLA2, POLD1, POLD2, POLD3, POLDIP2, POLDIP3, POLE, POLR1A, POLR1B, POLR1C, POLR1G, POLR2A, POLR2B, POLR2C, POLR3A, POLR3B, POLR3C, POLR3D, POLR3F, POLRMT, POP1, POP4, POTEE, PPA1, PPAN, PPAT, PPFIA1, PPFIA3, PPIA, PPIL2, PPIL4, PPIP5K2, PPM1A, PPM1B, PPM1E, PPM1G, PPME1, PPP1CA, PPP1CB, PPP1CC, PPP1R12A, PPP1R13B, PPP1R21, PPP2CB, PPP2R1A, PPP2R1B, PPP2R2A, PPP2R2D, PPP2R5C, PPP2R5E, PPP4R1, PPP4R3A, PPP5C, PPP6C, PPP6R1, PPP6R2, PPP6R3, PRC1, PRDX1, PRDX2, PRDX3, PRDX4, PRDX5, PRDX6, PREB, PRIM1, PRIM2, PRKACA, PRKAR1A, PRKAR2A, PRKCD, PRKCI, PRKDC, PRMT1, PRMT2IP, PRMT3, PRMT5, PRMT9, PRORP, PRPF19, PRPF3, PRPF31, PRPF40A, PRPF6, PRPF8, PRPS1, PRPSAP1, PRPSAP2, PRR14L, PRRC2A, PRRC2B, PRRC2C, PSIP1, PSMA1, PSMA2, PSMA4, PSMA5, PSMA6, PSMA7, PSMB5, PSMB7, PSMC1, PSMC2, PSMC3, PSMC4, PSMC5, PSMC6, PSMD1, PSMD11, PSMD12, PSMD13, PSMD14, PSMD2, PSMD3, PSMD4, PSMD6, PSMD7, PSMD8, PSME1, PSME3, PSME3IP1, PSMF1, PSPC1, PTBP1, PTCD1, PTCD3, PTPN11, PTPN13, PTPN14, PTPRF, PTPRK, PUF60, PUM1, PURA, PUS7, PWP1, PWP2, PYCR3, PYGL, PYM1, QKI, QPCTL, QRSL1, QSER1, QTRT2, RAB3GAP1, RAB3GAP2, RABEP1, RABEP2, RABGEF1, RABGGTB, RABL6, RACK1, RAD17, RAD18, RAD21, RAD23B, RAD50, RAD51C, RAD54L2, RADX, RAE1, RAF1, RAN, RANBP1, RANBP10, RANBP2, RANBP3, RANBP6, RANBP9, RANGAP1, RAPGEF6, RARS1, RB1, RB1CC1, RBBP4, RBBP7, RBM10, RBM12, RBM14, RBM17, RBM19, RBM25, RBM26, RBM27, RBM28, RBM33, RBM34, RBM39, RBM4, RBM41, RBM42, RBM6, RBMX, RCC2, RCL1, RCN1, RCN2, RCOR1, RCOR3, RECQL4, RFC1, RFC2, RFC3, RFC4, RFC5, RGPD5, RHOT1, RHOT2, RIC8A, RICTOR, RIMKLB, RING1, RIOK1, RIOK2, RIOK3, RIOX2, RLIM, RMDN3, RMI1, RMND5A, RNF113A, RNF123, RNF138, RNF14, RNF146, RNF166, RNF20, RNF213, RNF214, RNF220, RNF25, RNF31, RNF34, RNF40, RNH1, ROCK1, ROCK2, RPA1, RPA2, RPAP1, RPAP3, RPIA, RPL10, RPL10A, RPL11, RPL12, RPL13, RPL13A, RPL14, RPL15, RPL17, RPL18, RPL19, RPL21, RPL22, RPL23, RPL23A, RPL24, RPL26, RPL27, RPL29, RPL3, RPL31, RPL35A, RPL38, RPL4, RPL5, RPL6, RPL7, RPL7A, RPL8, RPL9, RPLP0, RPLP1, RPLP2, RPN1, RPP40, RPRD1A, RPRD1B, RPS10, RPS11, RPS12, RPS13, RPS14, RPS15A, RPS16, RPS17, RPS18, RPS19, RPS2, RPS20, RPS23, RPS24, RPS25, RPS26, RPS27, RPS3, RPS3A, RPS4X, RPS5, RPS6, RPS6KA2, RPS6KA4, RPS6KA5, RPS6KC1, RPS7, RPS8, RPS9, RPSA, RPTOR, RPUSD3, RRBP1, RRM1, RRP1, RRP12, RRP15, RRP1B, RRS1, RSBN1, RSBN1L, RSL1D1, RSU1, RTCB, RTF1, RTKN, RTRAF, RUSC2, RUVBL1, RUVBL2, SAAL1, SACK1D, SACK1H, SACS, SALL2, SAMHD1, SAMM50, SAPCD2, SARS2, SART1, SART3, SASS6, SBF1, SCAF4, SCAF8, SCAMP3, SCFD1, SCRIB, SCYL1, SCYL2, SDE2, SDF4, SDHA, SDHB, SEC16A, SEC23A, SEC23B, SEC23IP, SEC24A, SEC24B, SEC24C, SEC61A1, SEC63, SENP1, SEPHS2, SERBP1, SERPINH1, SESTD1, SETDB1, SETX, SF1, SF3A1, SF3A3, SF3B1, SF3B2, SF3B3, SFPQ, SFSWAP, SFXN4, SGPL1, SH3BP4, SH3BP5, SH3GL1, SH3PXD2B, SHC1, SHCBP1, SHMT2, SIK3, SIN3A, SIRT1, SKA3, SKIC2, SKIC3, SKIC8, SKP1, SLC16A1, SLC1A5, SLC25A1, SLC25A10, SLC25A11, SLC25A12, SLC25A13, SLC25A18, SLC25A19, SLC25A3, SLC25A4, SLC25A5, SLC25A6, SLC27A4, SLC3A2, SLC4A1AP, SLC7A5, SLIT2, SLK, SLMAP, SLX9, SMAD2, SMAD3, SMARCA4, SMARCA5, SMARCAD1, SMARCAL1, SMARCC1, SMARCC2, SMC1A, SMC2, SMC3, SMC4, SMC6, SMCHD1, SMG5, SMG6, SMG8, SMN1, SMNDC1, SND1, SNRNP200, SNRNP70, SNRPA1, SNRPB, SNTB2, SNW1, SNX1, SNX2, SNX27, SNX33, SPAG5, SPAG9, SPART, SPATS2, SPATS2L, SPDL1, SPIN1, SPINDOC, SPTAN1, SPTBN1, SPTBN2, SPTLC1, SQSTM1, SRBD1, SRP14, SRP68, SRP72, SRPK1, SRPK2, SRPRA, SRPRB, SRRM1, SRRM2, SRRT, SRSF1, SRSF2, SRSF3, SRSF4, SRSF5, SRSF6, SRSF7, SRSF9, SSB, SSR1, SSRP1, SSX2IP, STAT1, STAT3, STAU1, STAU2, STEEP1, STIP1, STK10, STK24, STK26, STK3, STK38, STK38L, STK4, STOML2, STRAP, STRN, STRN3, STRN4, STT3A, STUB1, STXBP3, STXBP4, SUCLA2, SUFU, SUGP1, SUGP2, SUMO1, SUPT16H, SUPT5H, SUPT7L, SURF6, SUZ12, SYDE1, SYNCRIP, SZT2, TAB1, TAB2, TAB3, TACC3, TAF15, TAF1C, TAF5L, TAF6L, TAF9, TAF9B, TANC1, TANC2, TANGO6, TAOK2, TARBP1, TARBP2, TARDBP, TARS1, TARS2, TATDN2, TAX1BP1, TBC1D15, TBC1D4, TBC1D9B, TBCB, TBCE, TBK1, TBKBP1, TBL3, TCAF1, TCEA1, TCEAL4, TCF25, TCF4, TCOF1, TCP1, TCP11L1, TDP1, TDP2, TECR, TEDC1, TEDC2, TELO2, TENT2, TENT4B, TERF1, TERF2IP, TEX10, TFB1M, TFB2M, TFIP11, TFRC, THAP11, THNSL1, THOC2, THOC3, THOC6, THOP1, THUMPD1, THUMPD3, TIMELESS, TIMM23, TIMM44, TIMM50, TKT, TLE4, TLK1, TLK2, TMA16, TMED8, TMEM165, TMLHE, TMOD3, TMPO, TNIK, TNKS, TNPO1, TOE1, TOM1L2, TOMM70, TONSL, TOP1, TOP2B, TOP3A, TOPBP1, TOPORS, TP53, TP53BP1, TP53BP2, TPM3, TPM4, TPP1, TPX2, TRAFD1, TRAP1, TRAPPC8, TRAPPC9, TRIM21, TRIM24, TRIM25, TRIM26, TRIM27, TRIM28, TRIM33, TRIM37, TRIM65, TRIM9, TRIO, TRIP12, TRIP13, TRIP4, TRIP6, TRMT1, TRMT10C, TRMT11, TRMT1L, TRMT2A, TRMT6, TRMT61A, TRMU, TRPC4AP, TRRAP, TRUB2, TSC1, TSC2, TSEN34, TSEN54, TSFM, TSG101, TSLIG3A, TSLIG3B, TSPYL1, TSR1, TTC27, TTC28, TTC4, TTC5, TTF2, TTK, TTLL12, TUBA1A, TUBA1C, TUBA4A, TUBB, TUBB2A, TUBB2B, TUBB3, TUBB4A, TUBB4B, TUBB6, TUBG1, TUBGCP2, TUBGCP3, TUBGCP4, TUBGCP6, TUFM, TULP3, TUT4, TWNK, TXLNA, TXNDC5, TYMS, TYSND1, U2AF2, U2SURP, UBA1, UBA5, UBA52, UBAC1, UBAC2, UBAP2, UBAP2L, UBE2L3, UBE2O, UBE2Q1, UBE2R2, UBE3A, UBE3C, UBR2, UBR4, UBR5, UBR7, UBTF, UBXN1, UBXN7, UCK2, UGGT1, UIMC1, UMPS, UNC13B, UNC45A, UNK, UPF1, UPF2, UPF3B, UQCRC1, UQCRC2, URB2, URGCP, URI1, USO1, USP10, USP11, USP15, USP19, USP24, USP25, USP28, USP32, USP34, USP4, USP47, USP5, USP54, USP7, USP9X, UTP14A, UTP18, UTP20, UTP25, UTP3, UTRN, VAPA, VARS1, VBP1, VCP, VDAC2, VDAC3, VIM, VPS13B, VPS16, VPS18, VPS33A, VPS35, VPS37B, VPS41, VPS4A, VPS50, VPS51, VPS53, VWA8, WAPL, WARS1, WASF2, WASHC2A, WDCP, WDHD1, WDR11, WDR12, WDR18, WDR26, WDR3, WDR33, WDR36, WDR44, WDR45B, WDR47, WDR48, WDR5, WDR6, WDR62, WDR7, WDR70, WDR73, WDR75, WDR77, WDR91, WIZ, WRN, WRNIP1, WWC1, XAB2, XIAP, XPNPEP3, XPO1, XPO5, XPOT, XRCC1, XRCC5, XRCC6, XRN1, XRN2, YAP1, YARS1, YARS2, YBX1, YBX3, YJU2, YLPM1, YME1L1, YRDC, YTHDC2, YTHDF1, YTHDF2, YWHAB, YWHAE, YWHAG, YWHAH, YWHAQ, YWHAZ, ZBTB10, ZBTB11, ZBTB21, ZBTB33, ZC3H11A, ZC3H15, ZC3H4, ZC3HAV1, ZC3HAV1L, ZC3HC1, ZCCHC2, ZCCHC3, ZCCHC8, ZFC3H1, ZFR, ZFYVE16, ZGPAT, ZHX2, ZKSCAN1, ZMYM2, ZMYM4, ZMYND8, ZNF24, ZNF281, ZNF318, ZNF574, ZNF598, ZNF609, ZNF622, ZNF629, ZNF638, ZNF703, ZNF746, ZNF768, ZNF8, ZNFX1, ZNG1B, ZNHIT2, ZNHIT6, ZNRD2, ZW10, ZWINT, ZYG11B, ZYX
